Paper: PMC9886283 (part 114 of 238)
Gene lists read by software from the paper's tables and supplementary files (Rummagene). Names were converted to human gene symbols, whatever the organism studied; row order is not kept.

Column: Table1.XLSX-target_module_dn_symbol-Unnamed_70
Caption: Click here for additional data file
Genes (2409): A2M AAAS AACS AATF ABCA3 ABCA6 ABCB6 ABCB7 ABCD1 ABCD2 ABCE1 ABCF3 ABCG4 ABHD10 ABHD2 ABI2 ACAA2 ACAT1 ACAT2 ACD ACKR4 ACOT9 ACOX2 ACSF2 ACSL3 ACTB ACTN1 ACTN3 ACTN4 ACTR6 ACVR2A ACVRL1 ACYP2 ADAM8 ADAMDEC1 ADAMTS3 ADAMTS6 ADAMTSL3 ADAMTSL4 ADCY2 ADD2 ADGRF5 ADGRG1 ADGRG2 ADGRL4 ADI1 ADISSP ADK ADM ADO ADSL AEBP1 AFG3L2 AFTPH AGA AGFG2 AGGF1 AGRN AHCY AHI1 AHSA1 AIMP2 AK5 AKAP5 AKAP7 AKAP9 AKR1B1 AKR7A2 AKT1 AKTIP ALDH1A1 ALDH3A1 ALDH8A1 ALKBH1 ALOXE3 AMBRA1 AMD1 AMIGO2 AMOT AMPD1 AMPH AMT ANAPC1 ANAPC5 ANGEL1 ANGEL2 ANKHD1 ANKRD11 ANKRD17 ANKRD26 ANKRD27 ANO3 ANP32A ANP32B ANXA3 ANXA4 ANXA7 AOAH AP1G2 APEH APLP2 APOBEC3G APOE APOL3 APOO APRT AQP3 ARAP1 ARAP2 ARCN1 AREG AREL1 ARF1 ARF5 ARFIP2 ARHGAP1 ARHGAP22 ARHGEF1 ARHGEF10 ARHGEF10L ARHGEF12 ARHGEF28 ARID3A ARID4B ARL15 ARL2 ARL4A ARL4C ARL4D ARL6IP4 ARMC1 ARMCX4 ARMCX6 ARNT2 ARPC1B ARPC3 ARPC4 ARPC5L ARPP19 ARSA ART4 ASAH1 ASAP2 ASAP3 ASB1 ASB8 ASCC1 ASCC3 ASF1B ASPHD1 ASPM ASTE1 ATF1 ATF4 ATG3 ATG4A ATMIN ATOSB ATP13A1 ATP13A2 ATP1A1 ATP1A2 ATP1A3 ATP1B1 ATP2B2 ATP2B3 ATP5F1A ATP5F1B ATP5F1C ATP5F1E ATP5MC2 ATP5PD ATP6V0A2 ATP6V0B ATP6V1D ATRAID ATRNL1 ATRX ATXN1 ATXN10 AURKA AURKAIP1 AURKB AVPR1A AXL B2M B3GAT1 B3GAT3 B3GNT3 B4GALT7 B4GAT1 BABAM2 BACE2 BACH1 BAD BAG3 BAG6 BANF1 BASP1 BAZ1A BAZ1B BBIP1 BBS7 BBS9 BCAM BCAN BCAR3 BCKDHB BCL2L13 BCLAF1 BDH1 BECN1 BEND5 BEST1 BEX4 BGN BHLHE40 BID BIK BIRC5 BLTP1 BLTP2 BLVRA BMAL2 BMX BNIP3L BPGM BPHL BRD3OS BRD9 BRINP1 BRINP3 BSDC1 BSN BST2 BTBD8 BTF3 BTN3A2 BUB1 BUB1B BUB3 BUD23 C11orf68 C1GALT1C1 C1QL1 C1orf159 C1orf54 C2orf42 C2orf68 C3 C6 CA2 CA4 CA5B CAAP1 CAB39 CABP1 CACNA1C CACNA1I CACNA2D1 CACNB3 CACNG2 CACNG4 CACYBP CALU CAMK1 CAMLG CAMSAP2 CANT1 CAP1 CAP2 CAPN1 CAPN10 CAPN11 CAPN2 CAPZA1 CARD14 CARD9 CARF CARM1 CASK CASKIN2 CASP10 CASP4 CASP5 CASP7 CASS4 CAST CBFB CBLC CBR1 CBX4 CBX5 CCDC134 CCDC170 CCDC59 CCDC86 CCDC90B CCDC92 CCDC93 CCL16 CCN4 CCNA2 CCNB1IP1 CCND3 CCNG1 CCRL2 CCSER2 CCT3 CCT4 CCT5 CCT7 CCT8 CD14 CD151 CD164 CD200 CD226 CD27 CD28 CD2AP CD300C CD320 CD40 CD44 CD46 CD53 CD55 CD59 CDC20 CDC25A CDC25B CDC25C CDC34 CDC42 CDC42EP1 CDC42SE1 CDC6 CDCA4 CDH15 CDH5 CDK1 CDK2 CDK2AP2 CDK4 CDK7 CDKN1A CDKN3 CDO1 CDON CDT1 CEBPB CEBPD CELF1 CELSR2 CEMIP2 CENPB CENPF CENPQ CENPU CEP15 CEP164 CEP290 CEP295 CEP55 CEP70 CEP72 CEP76 CERT1 CETN3 CFAP46 CHAC1 CHAF1A CHCHD3 CHEK2 CHERP CHI3L2 CHMP2B CHMP4A CHPT1 CHST1 CIAO3 CIB1 CIT CKAP2 CKAP4 CKAP5 CLCC1 CLCN6 CLDN5 CLIC1 CLIC4 CLIP3 CLK3 CLK4 CLMN CLN3 CLOCK CLSTN1 CLTB CLTCL1 CMA1 CMC2 CMPK1 CMTM6 CNDP2 CNGA1 CNIH1 CNIH4 CNN2 CNNM1 CNNM3 CNNM4 CNP CNPY2 CNTLN COA1 COA3 COASY COG4 COG5 COL13A1 COL18A1 COL6A1 COL9A3 COMMD9 COPB1 COPB2 COPG1 COPS5 COPS8 COPZ1 COQ2 CORIN CORO1C COTL1 COX10 COX16 COX5A COX6A1 COX6C COX7A2L COX7C COX8A CPA3 CPLANE1 CPNE3 CPNE6 CPSF1 CPSF7 CRABP2 CRCT1 CREB1 CREB3L2 CREG1 CRELD1 CRHBP CRIP2 CRISPLD2 CRK CRKL CROT CRTC1 CRYZ CSE1L CSF1 CSNK1A1 CSNK1G2 CSNK2B CST3 CSTB CSTF2T CSTPP1 CTBP1 CTC1 CTDP1 CTDSP1 CTNNA1 CTNNBIP1 CTNND1 CTSA CTSD CTSL CUBN CUEDC2 CUL4B CUL9 CUTA CWH43 CXCL5 CYB5A CYB5R4 CYP3A4 CYP4F11 CYRIB DAG1 DAGLA DAP DAZAP1 DAZAP2 DBF4 DBR1 DBT DCAF4 DCK DCPH1 DCTN1 DCTPP1 DCUN1D2 DCX DDAH1 DDB1 DDIT4 DDOST DDX10 DDX24 DDX25 DDX39A DDX43 DDX46 DDX47 DDX49 DEFB1 DEGS1 DEK DENND1B DENND5A DENR DEPTOR DERL2 DFFA DGKQ DHCR24 DHRS1 DHX40 DIMT1 DIPK2B DKC1 DKK1 DKK2 DLD DLEC1 DLGAP5 DLX5 DNAAF1 DNAH17 DNAI2 DNAI4 DNAJA1 DNAJA3 DNAJB12 DNAJC1 DNAJC28 DNAJC9 DNAL4 DNMT1 DOC2A DOCK5 DOCK9 DPAGT1 DPEP1 DPP4 DPP6 DPY19L4 DRC11 DRC3 DSC1 DSG3 DSTYK DTL DTNB DTWD1 DUS1L DUS4L DUSP1 DUSP12 DUT DVL2 DYNLRB1 DYNLT3 DYRK1A DYRK4 E2F4 EBP ECH1 ECI2 ECPAS ECT2 EDF1 EDN1 EDRF1 EED EEF1A1 EEF1A2 EEF1D EEF2 EEIG1 EFCAB11 EFHD2 EFNB1 EFR3B EFS EGFL6 EHMT1 EI24 EIF1 EIF2AK2 EIF2B1 EIF2B2 EIF3E EIF3F EIF3H EIF4A3 EIF4B EIF4EBP1 EIF5A EIF5A2 EIF6 EIPR1 ELAVL1 ELAVL2 ELAVL4 ELF1 ELK1 ELK3 ELOA ELOB ELOVL4 ELP4 EMC3 EMC7 EMCN EMID1 EML3 EMSY ENAH ENC1 ENDOG ENO1 ENOSF1 ENOX1 ENPP1 ENTREP1 EPB41L2 EPB41L5 EPHB6 EPHX1 EPRS1 ERBB3 ERF ERG28 ERI2 ERICH1 ERLIN1 ERN1 ERO1A ERO1B ESF1 ETFB ETV1 ETV4 EVI2A EWSR1 EXO1 EXOSC4 EXOSC7 EXOSC8 EXOSC9 EXT1 EXTL3 EZH2 F10 F12 F2R FABP5 FABP6 FADS2 FAM110D FAM114A1 FAM131B FAM216A FANCE FANCI FASTK FASTKD2 FASTKD5 FAU FAXDC2 FBL FBLN1 FBXL5 FBXO21 FBXO28 FBXO3 FBXO38 FBXO42 FBXO7 FCGR2B FCGRT FCHSD2 FCN3 FCRL2 FDPS FECH FEN1 FERMT2 FFAR3 FGD2 FGD6 FGF5 FGFR1 FGL2 FGR FH FHOD3 FIBP FILIP1L FKBP10 FKBP1A FKBP3 FLNB FLNC FLRT3 FLT1 FLT4 FN3KRP FNDC4 FOXD2 FOXG1 FOXI1 FOXN1 FOXO3 FOXO4 FPR3 FRG1 FRMPD1 FSTL1 FUT8 FXR2 FXYD5 FXYD6 FYCO1 FZD2 GAB1 GAB2 GABBR1 GABPA GABPB1 GABRA4 GABRB1 GABRD GABRG2 GABRG3 GADD45A GADD45G GAL3ST1 GALK1 GALK2 GALNT3 GALT GAMT GAPVD1 GATA6 GATAD1 GATD3 GBP1 GCAT GCKR GDF10 GDF15 GDI1 GDI2 GEMIN2 GEMIN6 GFER GFPT1 GFUS GGCT GGNBP2 GGT5 GHITM GINS2 GIPC1 GIT2 GJB1 GLB1 GLOD4 GLRX5 GMCL1 GMDS GMFB GNA11 GNAI2 GNAS GNAZ GNB1 GNE GNG12 GNG13 GNL3 GNLY GOLGA2 GOLGA3 GOLGA7 GOLGA8A GOLM1 GON4L GOSR2 GPAA1 GPC4 GPC5 GPI GPM6A GPN1 GPN3 GPNMB GPR107 GPR137 GPR161 GPR20 GPR37 GPR39 GPR63 GPRASP1 GPRC5A GPS1 GRAMD2B GRB7 GREM1 GRHL2 GRIK4 GRM3 GRPEL1 GRSF1 GRWD1 GSDME GSTA4 GSTK1 GSTP1 GTF2A2 GTF2E1 GTPBP8 GTSE1 GUSB GZMH GZMK GZMM H1-10 H2AC18 H2AC25 H2AZ1 H2BC21 HABP4 HACD2 HACD3 HADH HADHA HAPLN2 HARS2 HAT1 HAUS4 HAX1 HCLS1 HDAC1 HDAC6 HDAC9 HEATR1 HEATR6 HERC5 HES2 HEY1 HGH1 HIBCH HIC2 HIF1A HIF1AN HIF3A HIP1 HJURP HK1 HLA-B HLA-C HLA-DQB1 HLA-DQB2 HLA-E HMG20B HMGB1 HMGB2 HMGCS1 HMMR HNRNPA2B1 HNRNPAB HNRNPD HNRNPDL HNRNPF HNRNPK HNRNPM HNRNPR HOMER1 HOXA3 HOXB2 HOXB6 HOXC13 HOXC5 HOXD9 HP1BP3 HPCA HPF1 HPS6 HPSE HRK HSD17B11 HSD17B12 HSD17B6 HSP90AA1 HSP90AB1 HSP90B1 HSPA2 HSPA4 HSPA6 HSPB1 HSPB3 HSPD1 HSPE1 HTATSF1 HTR1E HUS1 HYAL1 HYAL4 IBTK ICAM3 ICMT IDH3A IDI1 IDO1 IER2 IER3 IFI16 IFI6 IFITM1 IFITM2 IFITM3 IFRD1 IFRD2 IFT27 IFT38 IFT52 IGFBP2 IGHMBP2 IK IKZF3 IL11 IL18RAP IL1A IL2RB IL36R IL36RN ILK IMPA1 IMPACT INA ING2 INPP1 INPP4A INPP5K INSIG1 INSR INTS13 INTS8 IPO8 IRAK1 IRAK4 IRF1 IRF9 ISOC2 IST1 ITCH ITGA1 ITGA5 ITGA7 ITGA9 ITGAE ITGAM ITGAV ITGB1 ITGB1BP1 ITGB5 ITK ITM2A ITPA ITPK1 ITPKC ITPR3 ITSN2 JADE1 JADE2 JHY JPT1 JTB KALRN KANSL1L KAT8 KATNA1 KCMF1 KCNC1 KCND1 KCNE4 KCNH6 KCNIP2 KCNJ2 KCNJ3 KCNMA1 KCNMB2 KCNMB4 KCNN2 KCNV1 KCTD2 KCTD20 KCTD7 KDELR2 KDM1A KDM3A KDM3B KDM8 KDSR KEAP1 KHDRBS1 KHDRBS2 KHNYN KHSRP KIAA0232 KIAA0319 KIAA0513 KIF11 KIF14 KIF1C KIF20A KIF20B KIF21B KIF2C KIF3C KIF4A KLF8 KLHDC3 KLHDC4 KLHL2 KLK13 KLRG1 KMO KMT2B KMT5A KMT5B KPNA2 KPNA5 KRT10 KRT18 KRT23 KRT37 KRT75 KRT9 L3MBTL1 LAMB4 LAMC1 LAMC2 LAMP1 LAMP3 LAMTOR5 LANCL1 LAPTM5 LARP6 LARS1 LBR LCMT1 LDHB LDLR LDOC1 LGALS1 LGALS8 LGI1 LGR5 LIF LIG1 LIG4 LIMK2 LIN37 LIPA LMNB2 LMO2 LONRF3 LPIN2 LPXN LRFN3 LRIG2 LRP10 LRP12 LRP2BP LRPAP1 LRRC17 LRRC2 LRRC20 LRRC59 LRRC61 LRRC8B LRRFIP1 LRRK1 LSAMP LSM2 LSM3 LSM5 LSM8 LUZP2 LY75 LYPLA2 LYRM2 LYRM4 LZTS1 MACROD1 MAEA MAGED1 MAGEF1 MAGI2 MAK16 MAN1A1 MAN2B1 MAN2C1 MAP1A MAP2 MAP2K1 MAP2K3 MAP2K5 MAP2K7 MAP3K3 MAP3K6 MAP3K7 MAP3K7CL MAP4 MAP4K2 MAP4K5 MAP7D1 MAPK1 MAPK14 MAPK8IP2 MAPK9 MAPRE2 MAPRE3 MARCKS MARK4 MAST1 MAST2 MAT2A MAT2B MATR3 MAX MBNL1 MBNL3 MBOAT7 MBTD1 MBTPS2 MC4R MCCC1 MCF2 MCF2L MCM10 MCM2 MCM5 MCM6 MCPH1 MCUR1 ME1 MEA1 MED14 MED17 MED20 MED22 MED25 MED28 MED6 MELK MERTK MEST METRN METTL17 METTL18 MFAP2 MFF MFN2 MGA MGAT2 MGAT3 MGP MICAL1 MICALL1 MID2 MIER2 MIF MITF MKRN1 MKRN2 MLEC MLF1 MLYCD MMACHC MMADHC MME MMP14 MMP27 MMP28 MN1 MNT MOAP1 MOB1A MOCS1 MOG MOSPD3 MPG MPHOSPH9 MPP1 MPPE1 MPZ MPZL1 MRNIP MRPL12 MRPL15 MRPL17 MRPL19 MRPL22 MRPL24 MRPL28 MRPL39 MRPL42 MRPL46 MRPL49 MRPL58 MRPS11 MRPS12 MRPS14 MRPS16 MRPS2 MRPS22 MRPS28 MRPS35 MRPS7 MRTO4 MSH6 MSMO1 MSN MSRB2 MST1R MT1E MTCH2 MTCL2 MTHFD2 MTMR14 MTMR4 MTPAP MTR MTREX MTRF1 MUS81 MYBBP1A MYBL2 MYBPH MYC MYCBP MYCBP2 MYCT1 MYD88 MYF5 MYL12B MYL5 MYL6B MYOF MYOM2 MYOZ3 MZT2A N4BP2L1 N4BP3 NAA10 NAALADL1 NAB1 NAB2 NABP2 NAGPA NANS NAP1L1 NAP1L4 NAPA NARS2 NAT1 NAV3 NAXD NCAPD2 NCAPG NCAPG2 NCBP1 NCBP3 NCF4 NCOA2 NCR3 NCS1 NDFIP1 NDRG3 NDRG4 NDUFA1 NDUFA8 NDUFA9 NDUFB1 NDUFC1 NDUFS6 NDUFS8 NEB NECAB2 NECTIN1 NEFM NENF NEU3 NEUROD2 NFATC4 NFKBIA NFU1 NFYB NHLH2 NHP2 NIBAN1 NIF3L1 NIN NINJ1 NIPA2 NIPAL3 NIPSNAP1 NIT1 NIT2 NKAIN1 NKIRAS2 NKX3-1 NLGN3 NLRP2 NMB NME3 NME6 NMT2 NOCT NOD1 NOL6 NOLC1 NOP56 NPAS3 NPDC1 NPEPPS NPM1 NPRL3 NPTXR NQO1 NR2E1 NR2F6 NR4A2 NR4A3 NRAS NRBF2 NRDC NRDE2 NRF1 NRIP1 NRXN3 NSD2 NSD3 NSF NSFL1C NSMAF NSUN6 NT5DC2 NT5DC3 NTAN1 NTAQ1 NTF3 NTHL1 NTM NTSR2 NUDC NUDCD3 NUDT4 NUP188 NUP210 NUP58 NUP62 NUP85 NUP88 NUP98 NVL NXF3 NXPH3 NXT1 OARD1 OAS1 OAT OCEL1 ODC1 OGFOD1 OGFOD2 OGG1 OLA1 OPA1 ORAI2 ORAI3 ORC2 ORC5 ORC6 ORM1 OS9 OSBPL10 OSBPL11 OSGIN1 OSTM1 OTUD3 OTUD4 OXLD1 OXSM P2RX4 P2RX7 PAAF1 PABPC4 PACC1 PACS2 PAICS PAK4 PAOX PAPSS2 PAQR3 PAQR4 PARP11 PARP2 PARP4 PARP6 PARVA PATZ1 PAX6 PBK PCBD1 PCCB PCDH12 PCDHB6 PCIF1 PCLAF PCM1 PCMT1 PCNA PCNX2 PCOLCE PCSK2 PCSK5 PCYOX1L PDCD1LG2 PDCD5 PDCD6IP PDE3B PDE4D PDE6B PDE8A PDGFA PDGFRB PDHX PDIA4 PDK2 PDPR PDS5B PDSS1 PDYN PDZD2 PEX12 PEX14 PEX5L PFAS PFKFB1 PFKP PFN1 PGAM1 PGAP1 PGAP6 PGLS PGM1 PGRMC1 PHB1 PHF2 PHF20L1 PHF24 PHGDH PHKA2 PHKB PHLDA1 PHTF2 PHYHIP PI4KA PIAS4 PIBF1 PIGN PIGP PIGV PIK3CA PIK3R5 PIN4 PIP4K2B PIP5K1C PKM PKN1 PLA2G15 PLA2G4A PLA2R1 PLAUR PLCB2 PLCH1 PLCL1 PLEKHA6 PLEKHM1 PLEKHM2 PLIN3 PLOD1 PLPBP PLPP3 PLPPR4 PLTP PLVAP PLXNB2 PMEPA1 PMPCA PMPCB PMS1 PNISR PNOC PNP PNRC1 POFUT2 POGLUT2 POLA2 POLD1 POLDIP2 POLE2 POLE3 POLQ POLR1C POLR1D POLR2B POLR2D POLR2F POLR2G POLR2I POLR2L POLR3C POLR3D POMT2 POP5 POR PPA1 PPA2 PPARA PPDPF PPFIA2 PPIA PPIB PPIC PPIE PPIF PPM1E PPP1CA PPP1CC PPP1R12B PPP1R14B PPP1R17 PPP1R8 PPP2R2B PPP2R3C PPP3CA PPP4R1 PPRC1 PRC1 PRDM1 PRDX1 PRKACA PRKAG1 PRKAG2 PRKCD PRKCSH PRKX PRMT1 PRMT7 PROCR PROM1 PRPF18 PRPF4 PRPF40A PRR5L PRRC2B PRRX1 PRSS23 PRUNE2 PSAP PSD4 PSIP1 PSKH1 PSMA3 PSMA4 PSMA7 PSMB10 PSMB3 PSMB4 PSMB5 PSMB6 PSMB8 PSMB9 PSMD1 PSMD4 PSMD8 PSMD9 PSME1 PSME2 PSME3 PSMG1 PSMG2 PSORS1C2 PSPH PTAFR PTBP1 PTDSS2 PTGDR PTGIS PTH1R PTPN12 PTPN2 PTPN4 PTPRC PTPRE PTPRK PTTG1 PTX3 PUF60 PUM2 PVALB PWP1 PXDN PYCR1 PYGB PYGL PYGM PYGO1 PYROXD1 QDPR QPCT QTRT1 R3HCC1L R3HDM2 RAB11FIP2 RAB11FIP5 RAB1A RAB1B RAB26 RAB2A RAB3GAP2 RAB40C RAB5C RAB5IF RAB6B RAB8A RABEPK RAC3 RACGAP1 RAD21 RAD54L RAD54L2 RAE1 RAF1 RALGAPA1 RAMP1 RAMP2 RAN RANBP10 RAP1B RAP2A RAPGEF3 RAPGEF5 RARA RARRES1 RASA3 RASGRP3 RASL12 RASSF7 RB1CC1 RBBP4 RBBP6 RBBP7 RBBP8 RBM10 RBM14 RBM19 RBM23 RBM28 RBM41 RBM42 RBM4B RBMX2 RBP1 RBPMS RCC1L RCN3 RCOR1 RDX REM1 RFC2 RGCC RGS11 RGS13 RHEB RIC3 RIMS3 RIN2 RINT1 RIOK3 RIPK1 RIT1 RITA1 RLN2 RMC1 RMDN1 RMDN3 RMND1 RMND5A RNASE1 RNASEH2A RNASEL RNF10 RNF126 RNF138 RNF187 RNF208 RNF38 RNF4 RNF44 RNMT RNPEP RNPEPL1 RNPS1 ROGDI ROR2 RORA RPA1 RPA3 RPAP2 RPGRIP1L RPH3AL RPIA RPL12 RPL14 RPL15 RPL19 RPL23A RPL27 RPL27A RPL3 RPL31 RPL32 RPL35A RPL36AL RPL37A RPL41 RPLP0 RPN1 RPP30 RPS12 RPS13 RPS14 RPS15A RPS16 RPS19 RPS2 RPS20 RPS23 RPS25 RPS27 RPS27A RPS3 RPS4X RPS4Y1 RPS6KA1 RPS6KA3 RPS6KA6 RPS8 RPSA RRAS RRM2 RRP1 RRP15 RRP1B RRP7A RSAD1 RSF1 RSPH14 RTCA RTCB RTN1 RTN2 RTN3 RTRAF RUBCN RUNX1T1 RUSC1 RUVBL2 RWDD1 RWDD2A RWDD2B RYR1 S100A4 S1PR5 SAC3D1 SALL1 SALL2 SAMM50 SAMSN1 SAR1A SARDH SAV1 SAXO6 SAYSD1 SBNO2 SCAF8 SCAMP5 SCAND1 SCAP SCARB1 SCCPDH SCD SCGB1D2 SCN1A SCN2B SCN3B SCN4A SCN7A SCNN1D SCRN1 SCRN3 SDC1 SDC3 SDHB SDHC SDR39U1 SEC11A SEC16A SEC61A1 SEC62 SEH1L SELENOW SEMA4G SENP3 SEPHS1 SERBP1 SERPINA5 SERPINB13 SERPINB6 SERPING1 SET SETD1A SETDB1 SF3A1 SF3B1 SF3B3 SF3B4 SFN SFPQ SFRP1 SFT2D2 SFXN1 SGCA SGCD SGPL1 SH2D3A SH3BP5 SH3PXD2A SHANK2 SHCBP1 SHFL SHISAL1 SHMT1 SHOC2 SIAH2 SIGIRR SIL1 SINHCAF SIPA1L1 SIRT1 SIRT3 SIRT4 SIRT6 SKIC8 SLAMF7 SLC12A6 SLC12A9 SLC15A3 SLC17A6 SLC19A1 SLC20A2 SLC22A5 SLC24A1 SLC25A24 SLC25A28 SLC26A4 SLC27A2 SLC27A5 SLC27A6 SLC28A3 SLC2A11 SLC2A5 SLC2A6 SLC30A1 SLC35A1 SLC35A2 SLC35B1 SLC37A4 SLC38A12 SLC38A2 SLC38A7 SLC44A1 SLC49A3 SLC4A3 SLC4A8 SLC50A1 SLC52A1 SLC52A2 SLC66A2 SLC6A9 SLC7A4 SLC7A5 SLC8A1 SLC8A2 SLC9A1 SLC9A2 SLC9A6 SLCO4A1 SMAD7 SMAGP SMARCA2 SMARCC1 SMARCC2 SMC1A SMC2 SMC6 SMG1 SMOX SMURF2 SMYD5 SNAPC1 SNAPC4 SNAPC5 SND1 SNF8 SNIP1 SNRPC SNRPD1 SNRPF SNRPG SNW1 SNX13 SNX16 SNX17 SNX27 SNX6 SNX7 SOCS6 SOD1 SORBS3 SOX12 SOX13 SOX18 SOX2 SOX4 SP140 SP4 SPACA9 SPAG5 SPAG9 SPATA20 SPATS2 SPCS1 SPCS3 SPDL1 SPEG SPIDR SPINK5 SPON1 SPON2 SPOP SPRY4 SPRYD7 SPSB1 SPTAN1 SPTBN5 SPTLC2 SQSTM1 SRC SRI SRM SRP54 SRPK1 SRPRB SRRM1 SRSF3 SRSF6 SRSF7 SSBP1 SSR1 SSRP1 ST18 ST3GAL1 ST7 STAMBP STAP1 STARD5 STAT2 STAT6 STK17A STK25 STK38L STK39 STMN1 STMN4 STOML2 STRN3 STUB1 STX10 STX4 STXBP1 STYXL1 SUB1 SULF1 SULT2B1 SUMO3 SUPT16H SUPT6H SUPT7L SUPV3L1 SUSD4 SUV39H1 SUZ12 SYMPK SYNCRIP SYNDIG1 SYNPO SYP SYPL1 SYT13 SZT2 TAB2 TAC1 TACC3 TAF2 TAL1 TALDO1 TANC2 TAPBPL TARS1 TASOR TBC1D10B TBC1D13 TBC1D2 TBC1D22A TBC1D31 TBC1D4 TBC1D5 TBC1D8B TBCA TBCB TBP TBX1 TBX5 TBX6 TCEA2 TCEAL2 TCEAL4 TCF7L1 TCF7L2 TCN2 TCTN3 TDP1 TECR TEFM TEKT2 TENT4A TERF1 TERF2IP TES TESK1 TEX10 TFB1M TFB2M TFDP1 TFE3 TFPI2 TGFBI THADA THAP10 THAP11 THAP4 THNSL2 THOC7 THUMPD1 THY1 THYN1 TIA1 TIAL1 TIMCC TIMELESS TIMM13 TIMM23 TIMM9 TIMP4 TIPARP TIPIN TJP1 TJP3 TKT TLE1 TLK2 TLL2 TLR3 TLR6 TM4SF1 TM9SF2 TM9SF3 TM9SF4 TMCC1 TMCC2 TMCO6 TMED1 TMED10 TMED2 TMED3 TMED9 TMEM106C TMEM109 TMEM123 TMEM147 TMEM160 TMEM168 TMEM177 TMEM214 TMEM223 TMEM248 TMEM35A TMEM41B TMEM51 TMEM59 TMPO TMX2 TNFAIP8 TNFRSF10B TNFRSF21 TNFSF15 TNIP1 TNNT1 TNXB TOB1 TOM1 TOMM34 TOMM70 TOP2A TOP2B TOP3B TOPBP1 TOR1AIP1 TOR3A TOR4A TP53 TP53BP1 TP53I11 TPCN1 TPI1 TPM1 TPM4 TPP1 TPPP TPR TPT1 TPX2 TRAF1 TRAM1 TRANK1 TRAP1 TRAPPC14 TRAPPC2 TRAPPC2L TRAPPC4 TRAPPC9 TREX2 TRHDE TRIAP1 TRIB1 TRIM25 TRIM28 TRIM29 TRIM32 TRIM33 TRIM36 TRIM46 TRIP12 TRMO TRMU TROAP TRPC1 TRPC6 TRPM1 TRPM4 TRPV4 TSC22D2 TSEN34 TSFM TSKU TSLIG2 TSPAN4 TSPAN6 TSPAN9 TSPYL4 TSR1 TSR3 TSSC4 TTC1 TTC13 TTC23 TTC31 TTC38 TTK TTLL7 TUBA4B TUBB TUBB3 TUBG1 TUFM TUT1 TUT4 TWF2 TXLNA TXN TXNDC9 TXNL4A TXNRD1 TYMS TYROBP TYW2 U2AF1 U2SURP UAP1 UAP1L1 UBE2C UBE2D2 UBE2L3 UBE2Q1 UBE2S UBE3C UBE4B UBL5 UBR4 UCHL5 UCK2 UFM1 UGP2 ULK1 UNC119B UNC13A UNC13B UNC45A UNC5B UQCR11 UQCRB UQCRC1 UQCRH UROS USE1 USP1 USP13 USP14 USP2 USP22 USP48 USP7 USP8 UTP11 UTP18 UVRAG VAMP1 VAMP8 VAPA VAPB VARS1 VAT1 VCP VCPKMT VDAC1 VEGFB VGLL4 VIM VKORC1 VPS13A VPS13B VPS13C VPS39 VPS4A VPS53 VRK1 VRK3 WAC WAPL WASF1 WASHC4 WASHC5 WDCP WDHD1 WDR1 WDR12 WDR4 WDR44 WDR45B WDR62 WDR74 WDR82 WDTC1 WFS1 WIPF1 WIPI2 WLS WNK1 WSB2 WWC3 XCL1 XPO1 XPO6 XPOT XRCC1 XRCC6 YARS1 YBX1 YBX3 YIPF6 YJU2B YME1L1 YPEL5 YTHDF2 YTHDF3 YWHAB YWHAH YWHAQ YWHAZ ZBTB11 ZBTB16 ZBTB17 ZBTB33 ZBTB38 ZBTB6 ZBTB7B ZC2HC1A ZC2HC1C ZC3H11A ZC3H13 ZCWPW1 ZDHHC24 ZEB1 ZFP36 ZFP36L1 ZFP64 ZFR ZMAT4 ZMIZ1 ZMYM1 ZMYM3 ZNF106 ZNF117 ZNF132 ZNF154 ZNF165 ZNF175 ZNF184 ZNF185 ZNF207 ZNF225 ZNF234 ZNF273 ZNF280D ZNF292 ZNF302 ZNF329 ZNF331 ZNF334 ZNF34 ZNF343 ZNF350 ZNF385D ZNF391 ZNF419 ZNF426 ZNF428 ZNF440 ZNF451 ZNF473 ZNF500 ZNF518A ZNF532 ZNF550 ZNF669 ZNF688 ZNF839 ZNF84 ZSCAN18 ZSCAN9 ZWINT ZXDC
